Source: Rummagene, which extracts columns of genes from supplementary tables. Genes are given as human symbols even where the study used another organism, and not in the table's order.

Genes (9): LDHA SIRT3 SMARCA4 SLC16A1 SLC16A7 SIRT1 LDHC LDHB EP300
Column: medi-104-e45210.nxml-Table_1-Gene

Genes (16): SIRT1 SLC16A1 LDHA HDAC1 SIRT2 AARS2 HDAC3 SLC16A7 SMARCA4 SIRT6 EP300 SLC16A4 KAT5 LDHB SIRT3 LDHC
Column: medi-104-e45210-s001.xlsx-Form_A-The_intersection_targets_related_to_lactylation_in_the_eQTL_and_pQTL_databases

Genes (8): SIRT3 SLC16A1 SLC16A7 SIRT1 SMARCA4 EP300 LDHC LDHA
Column: medi-104-e45210-s001.xlsx-Form_B-Preliminary_MR_analysis_of_the_aforementioned_eQTL_and_lactylation_intersection_targets

Paper: PMC12537240
